Gene lists read by software from the paper's tables and supplementary files (Rummagene). Names were converted to human gene symbols, whatever the organism studied; row order is not kept.

Genes (102): H4C9, FOXJ1, YPEL1, GCLM, GPR83, COL7A1, HIF1A, INS, ILK, NKAIN2, TUBA4A, LMX1A, PDGFA, NLK, GRM6, EIF4E, PPFIA4, IKBKB, ELOVL1, LEP, GNG4, PRKAR1A, GRIK3, PTK2, PCNT, SRC, HERC2, GART, SPTB, GNGT1, GNAI2, EHMT1, HUS1, DECR2, LEF1, E2F1, ZBTB37, PARP1, GCNT1, KCNA3, NECAP2, LDHA, UBE2N, UBE2M, HNF4A, HSPH1, CERS1, EIF4G1, HSF1, PLAG1, FUCA1, SLC12A4, MAP1B, DAB2, LDLRAP1, PRIMA1, GRIA4, ITGA2, SART1, GNB5, FURIN, SLC27A3, NEDD8, MAP3K14, ENTPD4, GSN, TGFBR1, L1CAM, KLHL13, INTS4, ELAVL1, RHOC, LMO2, FOXL1, HAUS8, GNGT2, GSK3B, SMYD4, FADD, FOXF2, RFX5, HTR1E, FZD5, WNT4, FUT7, GTF3A, RASAL2, ITGA6, SCAMP3, RPS27A, LINGO4, IL1RN, THBS3, GP1BA, TUBA8, PTPN1, VAMP4, GBA1, INHBA, PDE1A, SDHB, PIAS3
Column: CPT-118-1463-s002.xlsx-Table_S3-Unnamed_51

Genes (95): KAT5, GRIN2B, GFPT2, GSTP1, E4F1, HJV, SGIP1, FOXJ2, GSK3B, HNF4A, H4C12, TUBA8, JUN, SHC1, MYO1D, LHB, HLA-E, EHMT2, UBE2O, COL8A2, FZD1, SCAMP5, IL3, FZD6, CERS2, SPTBN5, NME7, LIN52, PDE1B, GRB2, ITGA2B, PIWIL4, INTS6, SDHB, FASN, EPHX1, IKBKE, SF3A2, H3C4, NEURL2, GNG11, PRKAR1B, RASAL2, LEP, NGF, PDGFB, GPSM3, HSPA12B, TARS2, SLC12A5, MAP3K7, POU2F1, GPAA1, GPC4, H2BC1, EPOR, MITF, GRIK4, KCNA7, FAH, ITGA9, ESRRA, EIF5B, FXYD2, ME1, FOXO1, UBE2Q1, GATM, INS, FUT8, IGF1R, DGAT1, LMOD1, IRS1, TFDP1, GSTA1, UBIAD1, HPGD, PLXNA2, GNAS, VPS45, GCNT2, NRGN, S100A8, GTF2A1, DHCR7, PYGO2, PACSIN2, ZSCAN2, PDGFA, H3-3A, RHOT2, LEF1, LRRFIP1, GNAI3
Column: CPT-118-1463-s002.xlsx-Table_S3-Unnamed_52

Genes (93): PLK1, SLC12A6, INPP5D, GRIN2B, ACSM6, OBSL1, EPHX1, HTR6, ESR1, ITGA2B, MCM2, FZD2, RBMS3, GMPR, UBE2Q2, SNRNP70, PTGS2, TMED3, NMNAT2, SLC24A4, PLEKHG3, MTAP, HSP90AA1, PRKAR2B, GRAP2, HSPA1B, PDGFB, LHX3, VWA1, COL9A1, SMAD2, INS, LRRC10, ITGB1, LRMDA, IL1B, FGF8, FZD7, PIK3R2, GRM1, FAR1, RARG, CES5A, KLHDC9, FUT9, PCDH9, GNG8, GCAT, PYGL, SHC1, KCNH2, GRK5, GAB1, GTF3A, ITGA6, GSN, LINGO4, HDAC4, GNAL, SGIP1, GRIN1, DKK1, PDE4D, PDE1C, KCNMB1, ME3, NCDN, FOXO3, GALE, GNAZ, LMAN2L, FOXO4, GRM8, RAB40B, DHCR7, HCN3, IRS1, LIN9, H2AC18, ITGA9, EDN1, LMNA, SIPA1L2, IKBKG, TUBAL3, GLDC, SLC18A3, TFDP2, ELK1, INTS8, TDRKH, GBA1, KAT2B
Column: CPT-118-1463-s002.xlsx-Table_S3-Unnamed_53

Genes (92): ORC6, KIT, CHAT, HIF1A, WDTC1, SNX9, GBP5, GRIN2B, GATA1, H2BC12, INS, UBB, HSPA1L, PDE2A, ESRRA, FOXO4, H2AC19, GLS, SLC2A12, SCAMP3, SLC9A1, GALNT14, MTOR, LCAT, PRR11, LIX1L, GSTA1, LMO2, SMAD1, ESR2, GNB1, GNAS, FOXQ1, JUN, SLC12A7, SNRPN, RBM19, KCNJ15, KRTCAP2, DNM1, SLC22A3, SOWAHC, GLDC, GRK6, ITGA9, GTF3A, GCLM, HMGB1, INPP5D, GALC, MRGPRE, TUBB1, FGF9, INCENP, GRM2, MAPRE1, TMED9, NR2E3, PYGM, GNGT1, PROZ, DHRS3, HMGCR, ESR1, MCM3, PER2, H2AC6, GRIN2D, INSRR, IWS1, H4C1, RBX1, NMNAT2, ITGAM, ITGB3, MTHFD1L, UBAP2L, TMEM41A, ELP4, HDAC5, PCDH18, GTF2A1, PIP5K1A, GNE, EGF, FASN, PRKAR2B, ILK, ZBTB7B, PTK2, SHC1, COL9A2
Column: CPT-118-1463-s002.xlsx-Table_S3-Unnamed_54

Genes (93): GRM4, GNB2, ITGB4, JUN, HNF4A, FLOT2, ITGA1, GALE, SLC1A1, DHRS4, IRAK1, NINL, TCIRG1, NADK, SERPINB9, H3C15, SLIT3, GATA1, GRIN2C, FASN, UBB, RASAL2, GFI1, SHISA4, RAB1B, GDF1, LHB, ESRRA, H2AC6, EGR1, MTHFR, PRPF38B, JOSD1, HK1, RFX5, H3C10, GUK1, STAT3, NR5A2, TUBB3, PCDHB2, H2BC13, MRO, FUCA1, SLC22A11, GSTA4, HLF, GLUD2, NR3C1, KRAS, PDE3A, GNB1, ITGB2, MAB21L3, MCM4, GRK7, MDM4, GTF2F1, HRH1, ESR1, VGLL4, DNM3, HBEGF, GLS, GATA3, VAMP4, PLK1, GJA5, HSPA2, LMOD1, HMOX1, KCNJ4, GRIN2D, TFPI, SRRT, TTC21B, LAPTM5, COL9A3, CHPT1, FOXP3, FMR1, RBM8A, INS, ELOB, RAB11A, RPA1, ITGAL, SORT1, SMS, RAPGEF3, VPS37B, TCF7, H4C2
Column: CPT-118-1463-s002.xlsx-Table_S3-Unnamed_55

Genes (90): VEGFA, RAD1, H4C4, H2BC15, ITGB5, H4C9, PDE3B, HNF1A, IRAK3, SLC1A2, MCM6, SLC44A3, RASGRP2, CRTAP, MGST3, KAT2B, NOS2, DIO2, TUBB4B, GDF7, ME1, DOK1, GLS, LMNA, HSPA4L, UBC, KNL1, TGFB1, FGF2, H3C12, GRIN2D, RPS27A, MRPL58, FXYD2, GLUD2, THBS3, KCNJ10, MEF2D, SRSF4, POU2F1, WASF2, SS18, H4C1, ESRRA, FASN, GLYAT, RASAL2, GRM2, ITGB1, HLF, GTF2H3, CNEP1R1, H3C14, GDNF, TPD52, HTR2C, FOXO1, ETF1, GNB2, GRM6, GALNT12, GLUL, JUN, FRZB, MTAP, ITGB4, GNG12, RB1, GSTO1, KCNK10, PLA2G2F, PTK2, LIPE, HRAS, NME7, JAK3, SERPINE1, RAB1B, SMG5, RGL1, RNF115, UPP1, GATA4, LEF1, PCDHGA1, IFT70A, TGFB2, REPS2, HSD17B7, EGR2
Column: CPT-118-1463-s002.xlsx-Table_S3-Unnamed_56

Genes (88): GRM6, HMGA1, GLYATL1, DPPA4, HOXA9, EZH2, MDM4, MGST3, LMO2, WNT5A, PRRX1, GUCY2C, LAMA5, RBL1, MTFR1L, HPGD, IL1A, TEF, LAT, H4C5, METTL25B, H2AC18, GABPB2, SDC3, LMOD1, H4C12, GRIN3A, GRM7, HNF4A, SLC1A3, GYS2, PDE4C, PCK1, NPHP4, FCGR2A, PLXNA2, GLUD2, CSF1, LPL, S100A13, UFC1, KAT2B, VDR, EGR3, INS, RBMS2, SRSF6, GFAP, H3C13, KCNK6, SNCA, IL1B, GMPR, MITF, GNA11, HSPA6, FBXO44, GLUD1, E4F1, LEF1, GNG10, NCOR2, PIP5K1A, SLC12A5, RAB8A, JAK2, GNG2, RAD51, DYNC2I2, ZSCAN10, GBA1, TRAF6, KIF2A, COASY, PGR, FGFR1, GALNT14, UBE2H, IRAK4, ZBP1, GIPC1, JUN, FSTL1, GABPA, UBE2D1, SPON1, SKP1, ITGB3
Column: CPT-118-1463-s002.xlsx-Table_S3-Unnamed_57

Genes (86): POU2F1, H2AJ, LAMC2, GNG4, GFRA1, TRIP10, UCK2, GMPR, RAC1, FLOT1, JAK3, GLUL, CYP2E1, GALNT3, PML, IRF1, PGM2L1, RELB, ZBTB7B, SLC1A6, RBL2, NUCLEOLIN, FADD, JUN, SHC1, INHBA, GCAT, MPZL1, HSPA2, H2AC18, HRAS, VSTM1, HSPB1, DYNC2I1, CPT1A, SYMPK, HMGA1, GNA15, UBE2J2, FZD1, HNF1A, LCK, H4C8, RAB1B, NFATC2, LMO2, HBEGF, ITGB4, S100A7, GMPR2, PDE4D, ELK1, KCNS1, SYT11, LEO1, ZBTB37, LTC4S, DUSP14, GUCY2D, SGIP1, GRM8, SOCS2, RUNX2, ELOA, GABPB2, NCKAP1, HSD17B7, FGF8, MAN2B1, IRS1, RBX1, GNG12, AZIN2, GNA11, GRM1, LEP, GLUD2, GCLM, HOXB9, ECHS1, LAT, LMAN2L, PCK1, INPP5B, UFC1, STK32C
Column: CPT-118-1463-s002.xlsx-Table_S3-Unnamed_58

Genes (82): MAD1L1, LGR5, SFI1, GOT1, DCC, HSD17B7, SLC22A17, FOXF2, GLUL, GNE, HLA-DRB1, UBE2Q1, TXNL4A, SKP1, LEPR, PHGDH, FBL, ECSIT, GALNT4, TFR2, NTSR2, HSPA6, NFATC2, WNT4, MAPRE1, H2AC21, EPOR, LEF1, UNC13D, HSD17B12, PLEC, ITGA2B, HPGD, GALE, GPBAR1, UBB, S100A8, KIT, GNAQ, FZD10, GNAO1, FLOT2, SPSB1, LHX3, INPP5D, UBN1, NR1H4, GFPT1, LRP1B, HNF1A, SLC1A7, LAT, GNG4, NCAM1, S100A7, KDR, GNG13, MDM4, ZC3H11A, ITGB5, NKAIN2, DYNLL1, HOXA5, H3-3A, GFRA2, CPT1B, MCF2L, TP73, HSF1, KCNK2, PGR, GTF3A, HTR3E, PRKCZ, SEC16A, POU2F1, LEFTY1, PDE6B, PRR18, SH3GL2, HSPH1, FOXA1
Column: CPT-118-1463-s002.xlsx-Table_S3-Unnamed_59

Genes (78): VDR, HNF4A, LGR6, INHBA, UGGT1, DOCK1, U2AF1L4, STAG3, HSPG2, MDM4, PROX1, HRAS, HOXB9, MGST3, FOXC1, HAP1, FZD2, JAML, CPT1C, HSD17B7, PDGFB, IFNG, LEF1, HSF2, LFNG, PRRX1, GNB1, LMNA, NEUROD6, NEDD1, UBE2T, NGF, GOT1, PLEKHG3, ITGA4, STAT3, GPX4, GLRX, PIP5K1A, SEC22A, SLC24A1, FOXO4, SHC1, ENTPD1, VAMP7, SFT2D2, GNG2, PDE7A, XPR1, RASAL2, ESRRA, GALT, NR1H4, PRPF38B, OPRD1, GPNMB, PHKG1, KPNB1, MEF2C, UBE2D1, H2AC6, MAP3K7CL, IL1B, DYNLL2, GATA1, SPSB4, THBS3, SOX4, MAP1LC3A, GNB2, GNAQ, GNG11, FOXO1, INS, KRT8, FLOT1, LIMS1, H2BC26
Column: CPT-118-1463-s002.xlsx-Table_S3-Unnamed_60

Genes (78): STAT5B, ENTPD3, PTK2, SEC23A, TDRKH, GNAS, GNG8, IRS1, DVL1, HNF4A, MITF, IL1B, GCLM, VSIG2, SULT2A1, PYGO2, MNAT1, GNG4, PF4, ZNF274, LTA, FOXD1, FZD5, ORC2, OSTM1, U2AF2, HSD17B7, LRMDA, WTIP, POU2F1, ITGA8, NMNAT2, H4C16, FLOT2, HSPA1B, GLUL, SLC24A2, MYB, NCSTN, ZMYND8, MLANA, UBB, PNP, SH3PXD2A, LMNA, HSP90AA1, HADH, NEK2, H2AC8, IL10RA, THRA, S100A8, PDE7B, SHC1, E2F1, ZBP1, FTH1, L2HGDH, MGAT4B, CYP1A1, TFAP2C, PIP5K1A, GNB2, LINGO4, FANCD2, FOXO4, SYT11, GAPDH, IRF1, HJV, NAGK, HRAS, IFNG, HOMER2, GUCA1B, LMOD1, GRB2, IGF1R
Column: CPT-118-1463-s002.xlsx-Table_S3-Unnamed_61

Genes (79): NANOG, IRF7, MRO, POLA1, GNG4, LRRC7, TP53, HSP90AB1, SCAMP3, FBXW11, SEC23IP, TGFB1, GATA1, S100A8, GOT1, FAAP20, FXN, UBA52, GNG12, EFNA1, MBL2, ITGAE, HSD17B7, HMX1, SLC24A3, FOXO4, MTOR, GABPB2, OTUD6A, PKM, MYL6, NECAP2, HOMER3, GNG8, FZD7, GUCY1A2, JAK3, PDE8B, MPL, HSPB1, GLYATL1, IL12RB2, CYP1B1, PARVB, HOGA1, UBC, POU2F1, RGL1, IKBKB, UPF1, RCSD1, PPFIA4, GNB5, NINL, ENTPD8, IL6, TPX2, RXRA, PYGL, SYT11, IL10, HMGCR, IGF1, MGST3, IL1B, NEU2, GNGT1, FOXF2, OTUD7B, RASAL2, LIMS1, EDN1, LAT, SHC1, NECTIN1, GNB1, SYT2, HAND1, TRIM8
Column: CPT-118-1463-s002.xlsx-Table_S3-Unnamed_62

Genes (74): FGF2, IDO1, ELN, GUCY2D, CYP2E1, JUN, PRKAA2, P4HB, FOXI1, INIP, UBE2B, HOXA2, MTHFD1L, MYO1D, ITGB5, IL15RA, POLE, FZD8, GPR25, GOT2, ITGB4, UPF3A, PARP1, PLCB4, NEU4, HBEGF, SHC1, OTUD7B, SLC24A4, GATA1, GNG8, VPS45, IFNG, TUBA4A, PYGM, PNP, RXRG, IRS1, GPBAR1, MTAP, S100A8, H2BC5, SLC27A3, TGOLN2, PRDX6, IGF1R, VEGFA, FZD4, ITGAM, IKBKG, UBB, GNG4, GNPDA2, PDGFB, HSPA2, MYL3, GJA5, HSD17B7, TMEM97, NCKAP1, NCOA1, ELOB, NME7, GPD1, INS, ESRRA, PARVB, GCNT1, NGF, MYO18A, EFNA5, NUP210, TBX19, SEC24A
Column: CPT-118-1463-s002.xlsx-Table_S3-Unnamed_63

Genes (72): IRF1, SHC1, IL1A, KCNJ10, PACSIN2, XPR1, NPHP4, PROM2, IL1B, SORBS2, HOXB1, GBP5, PLAU, GPD2, MYL6, FZD9, FAAP100, GNGT1, PHAX, UBC, JUN, IL10, GCNT2, UBE2C, POLE4, SLC6A17, PROX1, NGF, IL20RA, GPER1, TFF1, GOT1, GRB2, GATA1, GPBAR1, NADK, SLC4A10, IGF1, PYGB, SAMD11, ETFA, NFATC2, GSTO1, IDH2, GTF3A, TUBB4B, ESR1, H2BC26, TNFRSF11A, OR4C12, USP39, ITGB1, PRKACA, IKBKB, DGKA, MYO7B, NUP93, HSF1, SEC31A, PAK3, SWSAP1, ISCU, FOXJ1, GLTP, FKBP1A, PF4, PLOD1, IL2RB, EFNB1, NTRK1, PBX1, VDR
Column: CPT-118-1463-s002.xlsx-Table_S3-Unnamed_64

Genes (71): IL2RA, GPC1, PRKAR1A, TPD52, PLOD2, IL1B, PIK3R2, GATA2, NAIF1, FOXJ2, UPP1, WDR27, NKAIN2, VDR, IKBKG, PIP5K1A, DGKE, IL1A, GYG1, ZNF281, GNAI3, HAUS7, GPT, SMG5, PBX1, PF4V1, SFRP1, PARVB, PML, NSL1, H2BC26, FLOT1, JUN, GCNT4, HJV, TFF1, IL6, TUBG2, HSD17B7, UBE2D2, ITGB2, INS, KCNA3, GRK2, IL6R, SPATS2, KRAS, KAT2B, EXT1, PPP2R5A, SHC1, GOT1, KHDRBS3, HOXB2, PTK2, P2RX7, SLC4A8, PYGL, PLK1, GPI, ETFB, PYGO2, PDGFB, UIMC1, GPC3, ZBTB37, NDST3, GSTP1, EGF, GPX4, FAAP24
Column: CPT-118-1463-s002.xlsx-Table_S3-Unnamed_65

Genes (66): KDSR, GPD2, PRKAR1B, JUN, NME7, H2BC9, FASN, RGL1, GATA3, IL12RB2, HSD17B7, ILK, NR1H4, GLA, HENMT1, GNB1, IL2RB, PLCL1, HSF1, ELK1, HNF4A, PIK3CA, DGKG, LHB, UBE2D3, LAT, IL7R, FOXL1, PTK2B, GYS1, PRKCZ, SPTBN1, PTGS2, FCGR2A, GSTP1, PCNT, TUBGCP4, PLOD3, GSPT1, NODAL, PCDH9, IL1B, B3GLCT, PLEKHA6, KLF12, GSK3B, RRM2, PPFIA4, IL6, VDR, POLR2C, MOG, GPIHBP1, KCNJ11, RARG, TXNDC5, LEF1, IRF1, PTPN2, SPCS1, TBX5, RABGAP1L, TENT5C, SLC27A3, FMR1, GUK1
Column: CPT-118-1463-s002.xlsx-Table_S3-Unnamed_66

Genes (67): PLXNA2, PTPN11, RAC1, THBS3, UBE2D1, GRAP2, LMOD1, S100A8, DGKI, PDGFA, GRB10, UBE2D4, PRKCD, QSOX1, ICMT, KLK4, GSTP1, H2BC12, PCDHGA6, LMO2, NCKAP1, NMNAT2, POLR2D, HSF2, MOB4, PTPRE, GATA1, HNF4A, SAMD11, GNB2, HSD17B7, TARS2, PCK1, SCN1B, UBB, GATAD2A, JUN, PRKAR2A, GYS2, IL6, RAPGEF2, HIF1AN, LCP2, VEGFA, GSN, HJV, IL1B, PPIB, FOXC1, GMDS, PRKCZ, PIK3CB, FOXO1, EPHA1, SPTBN2, IRS1, TBX19, FLNA, LBR, IL9, IL2RG, H6PD, INHBA, RAB3IP, RNF115, KCNJ4, KARS1
Column: CPT-118-1463-s002.xlsx-Table_S3-Unnamed_67

Genes (60): IL7, LRRC7, SELP, HSPG2, XPR1, KCNK10, H2BC13, PDGFB, GRK5, FLNB, POU2F1, UBE2Q1, RD3, SERPINH1, PRKCQ, POLR2H, GFI1, FOXO3, INHBA, GCDH, OTOF, TBX19, RAP1B, SEC16A, LEF1, HSD17B7, MYL6, H2AC21, H2AC6, SPTBN5, INS, GRB2, HSP90AA1, DGKK, PRKCZ, IRS1, PCK1, GMPPA, IGF1, S100A7, JUN, LY6G6D, SDHB, IL2RB, EPHB1, KHDRBS3, UBE2E3, HADH, SCN4B, RBCK1, PIK3R1, VSTM1, TUT1, GNG10, GTF3A, PTPRR, GSTA1, PYGL, LBP, WDR62
Column: CPT-118-1463-s002.xlsx-Table_S3-Unnamed_68

Genes (63): GNG12, PFKP, SH3PXD2A, SHC1, THBS3, H3-3A, LHB, UBE2F, SPRY2, MARK1, EPOR, RING1, PPM1K, POU2F1, GRM2, HSF1, WEE1, SCN5A, GMPPB, IL10, SFRP1, LYPD2, PARP1, ITGA2B, PIK3R2, GNL3, IL4R, IRS1, IER5, SDC2, KCNK3, IRF1, ME1, GSK3B, PYGO2, WNT4, HGSNAT, IGSF9, NEFL, FOXO3, PLEC, SURF4, PTK2, PTGR2, ZBTB7B, IGF1, FOXO4, ISCU, LEF1, GLYAT, INHBB, UMOD, H2BC15, MAPK3, DGKQ, H2AC18, PRKG1, VAMP4, LCK, GSTA2, SPTBN2, S100A8, PDE9A
Column: CPT-118-1463-s002.xlsx-Table_S3-Unnamed_69

Genes (64): ME1, PFKP, RAC1, ERAP2, IL1A, SFTPB, H3C4, MYO18A, FOXO4, SCN8A, JUN, FTH1, IGSF9, SIRT3, NSL1, LHB, LIG1, PIP5K1A, TMEM63A, SDC3, LILRB4, FXYD2, YWHAE, INPP5D, RPA1, PTH2R, INS, VPS13D, KCNMB1, SNCA, HAGH, GSTA4, SHISA2, SNAP25, GP1BA, LEF1, VAMP4, UBE2G2, LYPD5, TULP3, PIK3R3, HK1, ZNF281, STAT3, PLOD1, DGKZ, GMPR, RENBP, HMGCR, SSNA1, IL7, ME3, SCNN1A, GSTP1, ITGB4, TMED10, PTGS2, GNG4, GNAS, HJV, HSP90AA1, PDGFB, PYGO2, GRM6
Column: CPT-118-1463-s002.xlsx-Table_S3-Unnamed_70

Genes (62): LIMS2, JAK3, SHC1, RFC5, FXYD2, SCNN1A, SHARPIN, SDC4, ERBB2, HDAC2, PPFIA4, IRS1, SLC10A1, RABGAP1L, GPD2, PLOD2, PTK2, HIKESHI, RASGRP2, WDR19, GRM7, KBTBD7, HPRT1, INS, NAPA, TRAF6, DHCR24, GSK3B, GNGT2, PIGX, IL4I1, IRF1, STS, TBC1D32, JUP, UBE2H, GNE, NFATC2, SSU72, SPRYD7, HK3, RERE, HAND1, MTHFR, GSTM1, GABPA, PKLR, H3C7, TNNT2, MCF2L, TRAPPC10, LIN7B, KCNS1, LIG1, RAP1A, MSMO1, SRC, INTS11, KAT5, INHBA, FYN, HTR1E
Column: CPT-118-1463-s002.xlsx-Table_S3-Unnamed_71

Genes (61): GABPB2, NMNAT1, RPRD2, MTHFD1L, UBE2J1, RB1, PRKAR1B, ERBB3, ITPKA, SYT11, GSN, FYN, RAC1, HADH, LAT, JUN, MDGA1, WDR35, GPX4, HTR6, INS, LHB, LNPEP, DHRS3, RASAL2, SERPINE1, GSTM2, RASGRP2, HDAC2, KDM4B, MTR, HMGCR, SIX4, H2BC26, NTSR2, STAG2, TIPRL, MAPRE2, SPP2, PYGB, LDHAL6B, IRF8, PTK2, INSL3, JAG2, LMNA, SLC10A2, KIT, SCNN1D, GRM8, PPP2R5A, IRAK1, GAB1, TRAPPC2, RNF125, UBAP2L, GPC1, H3C10, TBX19, SMPD1, KIRREL1
Column: CPT-118-1463-s002.xlsx-Table_S3-Unnamed_72

Genes (57): S100A8, SLC10A1, MYL12A, TRMT44, PYGM, SYT2, KLF2, RBPJ, SLC12A4, ITGA2B, HMOX1, STAT3, MDM4, KDM6A, LPA, MMP9, SRC, HBEGF, GADD45A, SMPD3, PRKCZ, LEFTY1, SDC4, DHRS4, MITF, UBAP2L, JUN, IRS1, YWHAZ, NOTCH1, HELZ2, MTR, IVD, ERBB4, GADD45G, UBE2K, PLCL1, TRH, GSTA1, MYH9, TRAPPC2L, TRAPPC10, H3C12, KRAS, PTK2, HSD17B10, ICOS, UBE2J2, RASGRP2, GNB1, HNF4A, SERPINE1, GSTP1, NDUFC2, GUK1, GPC4, JAK2
Column: CPT-118-1463-s002.xlsx-Table_S3-Unnamed_73

Genes (58): H4C1, TBX15, KAT2B, ITPKB, SYT11, HADH, RHOQ, ZNF2, TRAPPC3, NHERF1, PDE4A, SLA2, PYGB, RFXANK, UBE2L3, TLN1, SERPINE1, LPCAT4, UBE2Q1, ICOSLG, HNF4A, PDHB, LEF1, SHISA2, GRK5, UBB, MMP17, STAT5A, HNF1A, GYS1, GNG4, VWA1, NFATC2, TUBGCP2, ZBTB37, SMYD4, SMAD4, GSTM1, PRKCZ, GAPDH, JAK3, SPRED1, PDGFA, MOB4, JAK2, ME1, PDGFB, SLC12A5, KMT2A, NME7, GATA1, DLD, MYL4, HSD17B7, EREG, JUN, KLF5, HCAR2
Column: CPT-118-1463-s002.xlsx-Table_S3-Unnamed_74

Genes (57): LEF1, GRM2, HFE, HS6ST2, INS, NCDN, MZF1, KMT2D, OGDH, PTGER1, WNT4, THSD4, RAP1B, ESR1, MPZL1, LRP6, TRIO, PDGFB, SMAD1, LEPR, GYS2, HCAR3, IGF1, HSPG2, GSTP1, SOCS2, USP40, JUP, TUBGCP4, MYL6, TRAPPC5, DPEP1, JUN, SOD2, SLC12A6, GATA1, ITSN2, SSH1, SNCA, SNAPC1, RGL1, KCNK1, PECR, PIP5K1C, TAB3, SLC27A3, HSD17B4, LAT, SRC, S100A8, TBX19, H4C2, UBE2G2, LPIN1, UBE2M, GATA3, GPC1
Column: CPT-118-1463-s002.xlsx-Table_S3-Unnamed_75

Genes (54): SCNN1D, TRAPPC6A, STS, LEP, SALL3, THSD7A, TMEM132B, H4C12, TICAM1, L2HGDH, NOS3, PKM, HLA-DRB1, YES1, GRM4, IGSF9, LHB, GPC3, LEF1, SMAD2, IDH2, SPI1, TMEM54, NME4, H4C4, GBA1, MSLN, SRC, PRKCD, NCOA1, GTF2H3, HK1, GDNF, SLC12A7, ECHS1, IGSF11, KL, RPS16, HSD17B7, UBE2O, SLC34A1, MYL9, PRPS1, KHDRBS1, ISYNA1, NECAP2, PTK2B, YWHAG, TLN1, VCL, JUN, VAMP4, ESR2, OXCT2
Column: CPT-118-1463-s002.xlsx-Table_S3-Unnamed_76

Genes (53): RAMP1, TNNT2, TAF1B, MTFR1L, LIG1, GRM6, WASF2, JUN, LDHA, LTA, NME7, GPC4, WASF3, MYB, PIP5K1A, INPP5D, ESRRA, HMOX1, STAT5A, LMNA, SLC28A3, TRAPPC9, GFRA2, TMEM14B, PCDH9, MYL11, TNFRSF1A, INS, UGT2B15, PXYLP1, PFKP, PKP2, H4C5, SAMM50, HLCS, VKORC1, SLC5A3, P4HA1, UBE2Q1, RPS27A, IL1B, GFI1, KL, LEPR, VCL, SMAD3, JUNB, H2AJ, SHANK2, ZBTB37, ZFPM1, PTK2, EGFR
Column: CPT-118-1463-s002.xlsx-Table_S3-Unnamed_77

Genes (52): NPHS2, SLC35A3, UBB, ZNRF3, MAPK11, INPP5J, SLC6A3, JUN, MAD2L2, GPC5, NRXN3, LHB, ELOVL1, FCER1A, H3-3A, PLAT, NEGR1, GRM7, RAPGEF2, MAP3K7, SGIP1, KCNIP3, SMAD5, PCDHGA6, VPS13D, LMNA, UBE2Z, GNG4, SLC4A10, RASGRP2, PLA2G2F, H4C6, PKP4, RPS29, RAMP3, NFATC2, SHANK3, ZWINT, UGT8, GNGT1, HPGD, LEF1, IRS1, USO1, IVD, TNF, P4HA3, TNFSF11, TAF6, ME1, UBE2J2, HNF4A
Column: CPT-118-1463-s002.xlsx-Table_S3-Unnamed_78

Genes (51): HRAS, NGF, VAMP4, MAFB, HSD3B1, TNFSF14, JMJD7-PLA2G4B, B3GLCT, H4C9, HSD17B7, HDAC4, KDM7A, SPR, LMOD1, ZNF329, SHISA4, MAX, VAV3, LTA, PFKL, TBP, GRM8, PNP, PLAUR, VHL, SFN, ELAPOR1, SMAD9, NME7, PRKCZ, FCER1G, PCK1, SLC9A1, GPX4, NQO1, PDGFB, ZNF274, SLC4A8, ELOVL6, PLA2G4A, GRK2, LEP, IRS2, SERPINE1, RPS9, INPP5K, HS2ST1, GSTP1, NODAL, SLC27A3, SHC1
Column: CPT-118-1463-s002.xlsx-Table_S3-Unnamed_79

Genes (50): IKBKG, RASGRP2, PCK1, TP53, HSD17B7, HDAC5, SLC9A3, HJV, SRD5A2, PYCR2, SLC4A4, PKLR, LRP1B, HS3ST1, IL1B, NOTCH1, GTF3A, VANGL1, SLC5A4, POU5F1, YES1, JUN, SNAP23, PTGIR, PDE9A, KLF2, YKT6, SKI, SHC1, MCM2, MARCO, TGFB2, MAPRE1, TRADD, WTIP, ENTPD8, KRAS, SFXN1, ZNF281, H4C12, PDGFB, GRB10, FCGR2B, GSK3A, SPHK1, MTOR, INS, PTK2B, LDHAL6B, SNCA
Column: CPT-118-1463-s002.xlsx-Table_S3-Unnamed_80

Genes (44): KIRREL1, QPRT, PHGDH, NOX4, RORC, PYCR2, MELK, MPL, GSK3B, MTR, PPID, ETFA, SLC8A3, SNCA, IRAK1, MGAT3, SOD2, HS3ST2, SLC19A2, HSPB1, TAS1R3, MAP1LC3A, KSR1, H2AC6, SIPA1L1, H2AC18, ELAPOR1, SMAD1, PFKFB2, H2AC21, ZNF621, GRB2, SREBF2, TK1, PTK2, SLC4A5, FGF2, VPS13D, LEF1, MYO18A, IL1B, STX1A, TRAF1, UBB
Column: CPT-118-1463-s002.xlsx-Table_S3-Unnamed_81

Genes (43): SRC, TGFB2, MGAT4B, LMNA, NCOA1, MMP9, KL, ZNF43, TM7SF2, PIGM, HTT, GRK2, RAC1, MRPL24, ETV4, QDPR, SLC12A4, LEF1, GSN, FGFR1, SMAD2, H3-3A, IRS1, H2AC19, IL7, UBE2D1, PFKFB4, TXNDC5, H2AC7, SWT1, PTK2, TGFBR2, S100A8, NODAL, NBN, PML, RRM2, SLC9A7, LEFTY1, NRN1, UBC, H2BC26, HS3ST4
Column: CPT-118-1463-s002.xlsx-Table_S3-Unnamed_82

Genes (39): UGCG, MGAT5, NCOA3, PIGX, NADK, HS3ST5, SCP2, VAMP7, LMNA, SYT11, RASGRP2, SDHA, LRAT, SLC12A5, TNNT2, SMAD3, MGST3, MPL, IRS2, H2AC8, UBE2J2, IDNK, H3C13, SEC23A, RBM7, GSTA1, PFKP, HNF4A, STX1A, INHBA, NEK6, FHL2, FAR1, NTNG2, H4C8, NRG1, PPARG, LEF1, XIAP
Column: CPT-118-1463-s002.xlsx-Table_S3-Unnamed_83

Genes (38): SLC27A2, HLF, RCSD1, TUBB1, HS6ST1, STAT5A, VDR, LRTOMT, SLC12A6, H3-3A, SDHA, TRAF2, ELOA, FAR2, LAT, FLT3, OSMR, H2AC11, HJV, NCDN, LMOD1, PRDX6, PPM1A, NCKAP1, TARS2, MUC1, HOXA5, LHB, OTOF, VAMP8, RUNDC1, H2BC26, ITGA2B, SEC24A, NR5A2, PDGFA, PPCS, IFNG
Column: CPT-118-1463-s002.xlsx-Table_S3-Unnamed_84

Genes (34): FNBP1L, TBCCD1, NSL1, PDGFA, H2AC14, PIP5K1A, NME7, MUC13, HSD17B7, SEC24B, IGF1, RELA, NDUFC2, QSOX1, MARK3, ELOA2, HS6ST2, FASN, TGFB2, PDGFB, SLC12A7, SDHB, LMNA, LDLRAP1, OTUD7B, HDAC11, NFATC2, SLC35A1, HNF1A, PRDX6, UBB, TUBB2B, SELE, ITGAM
Column: CPT-118-1463-s002.xlsx-Table_S3-Unnamed_85

Genes (35): TUBB4A, SPRED1, KCNJ10, LMO2, FOXC1, TGFBR1, SLC1A2, SERPINE1, HSPG2, SLC35A3, PLAU, PRKCG, HNF4A, PDGFB, PKP1, HDAC4, NMNAT2, ELOB, LEFTY1, MUC19, P4HB, H2AC16, IL10, PYCR2, VDR, FOXO4, NDUFS5, RABGAP1L, SEC31A, TDRD5, PLD1, HSF1, SLC27A3, MGST3, NTRK1
Column: CPT-118-1463-s002.xlsx-Table_S3-Unnamed_86

Genes (34): S100A13, WNT1, ILK, FUCA1, PKP2, SOD2, LEFTY2, FOXP1, KL, WEE1, THBS3, LMOD1, SERPINE1, RALGDS, MUC20, PYGL, MPZL1, PLET1, POU5F1, HSPG2, STX1A, IL10, NUP133, PLK1, OLAH, TM7SF2, IL1A, TUBB6, SLC1A3, ICE1, PIP5K1A, HOXA4, SLC35D2, H2BC3
Column: CPT-118-1463-s002.xlsx-Table_S3-Unnamed_87

Genes (33): YWHAE, PTK2, H3C7, IL3, SWSAP1, TFPI, INPP4A, S100A7, WNT2B, PYGM, GABPA, PBX1, MUC21, LAMTOR2, PLOD2, INTS11, NCDN, FYN, IL1B, LPL, LGR4, INS, PPFIBP1, PFKL, POU2F1, SERPINF2, TIMM17A, HOXA9, PRDX6, SLC1A6, SIRT3, TUBB8, UBE2J2
Column: CPT-118-1463-s002.xlsx-Table_S3-Unnamed_88

Genes (34): INCENP, IRS1, INPP4B, TNFRSF1A, YWHAH, GAB1, PRKCG, PPID, WNT4, PKNOX1, NMNAT2, TNFRSF8, PLOD3, SHC1, H2BC5, VEGFA, UPP1, LGR6, LAT, SLC1A7, RBL1, RAC1, S100A8, INTS13, GABPB2, IL4R, PFKP, INPP5D, QPRT, MUC6, PPP2R2B, H4C1, SKA2, LRP5
Column: CPT-118-1463-s002.xlsx-Table_S3-Unnamed_89

Genes (31): PKM, SERPINE1, RRM2, SRP9, SRD5A2, SCP2, INHBA, LEF1, LHB, NME1, ZNF286A, YWHAZ, LRP6, H4C4, HJV, GBA1, GAB2, PROC, ITGA1, NPTX2, POU2F1, PNP, RGS16, PRKCZ, SLC24A2, ACSM6, INS, TP53, IL9R, PRDX6, UBB
Column: CPT-118-1463-s002.xlsx-Table_S3-Unnamed_90

Genes (28): NME2, ITGA2B, RGS6, ZNF43, PTK6, VAX1, OPA3, ITGA2, SLC24A3, THBS3, MAK, SYT11, SLC16A2, CFAP410, IRS1, POU2F1, GATA1, PROS1, GCAT, H4C12, IRF1, SHC1, PTGS2, SERPINE1, MAP3K7, PNPLA3, LHX3, PRDM2
Column: CPT-118-1463-s002.xlsx-Table_S3-Unnamed_91

Genes (29): LPCAT3, H2BC9, NME3, PTK2, SLC24A4, JADE1, TANK, GATA6, JAG2, SLC25A32, PTGS2, RORC, SLC26A4, GLYATL1, THBD, JUN, PPP2R5A, OTUD7B, H2AC18, NCAM1, PRSS21, NODAL, VDAC1, QSOX1, ITGA2B, SERPINE1, ISCU, UBE2J2, PYCR3
Column: CPT-118-1463-s002.xlsx-Table_S3-Unnamed_92

Genes (27): RD3, PTGS2, PYGO2, NME4, JUN, WDR3, LPCAT4, PYCR1, SLC8A3, GLYATL3, SLC27A3, TAP1, ITGA3, TNFRSF9, UBE2K, PACSIN2, NCDN, JAK3, GNB1, TNFRSF1A, SFTPB, KAT2B, H2AC19, S100A8, H2BC11, PTK2, PIK3C2A
Column: CPT-118-1463-s002.xlsx-Table_S3-Unnamed_93

Genes (28): KRAS, RGS3, MAEL, UBB, NCOA1, SDHB, PYCR2, PDGFA, NME6, H2BC12, GNG8, KIF2A, TNNT2, KCMF1, SLC27A5, STIM1, HNF1A, RASAL2, TAP2, ZBTB37, GNB1, UPP1, ITGA5, PLD1, SLC9A7, SLC29A2, RFX5, KAT2B
Column: CPT-118-1463-s002.xlsx-Table_S3-Unnamed_94

Genes (27): SLC29A3, RIN2, SNAP25, TBC1D8, RBM8A, KREMEN2, PDGFB, TRAP1, KHK, GNB2, UBE2O, SLC26A4, SDHB, SLC35A1, ITGA8, HNF4A, NME7, PLS3, H2BC13, NR3C1, LEF1, SHC1, TAPBP, ELAPOR1, GNGT1, ZNF281, MTOR
Column: CPT-118-1463-s002.xlsx-Table_S3-Unnamed_95

Genes (26): RARG, H2BC15, SPARC, VGLL4, SGIP1, RFX5, SNCA, GNG4, PLXNA2, GRAP2, LCN2, MGAT4B, ITGAE, NRTN, SLCO1B3, SPI1, HOXB9, NUDT14, LEF1, MYO18A, VEGFA, VDR, OTULINL, SLCO4A1, TLR9, SLC27A2
Column: CPT-118-1463-s002.xlsx-Table_S3-Unnamed_96

Genes (26): XIAP, HPGD, SDC4, STX1A, VRK1, ATP5F1B, NCSTN, SOX6, PFKP, SHC1, RPL11, GOT1, TXNIP, NABP2, LHX3, LTF, LFNG, TM7SF2, H3C2, HAVCR2, ITGB1, SOD2, TENT5C, PGR, STAG2, PNPLA6
Column: CPT-118-1463-s002.xlsx-Table_S3-Unnamed_97

Genes (25): RPL36, SPATS2, LGR5, LYRM4, H3C4, UPP1, UBE2I, HRAS, LMOD1, TFF1, VAMP4, NINL, PIK3R2, HBEGF, POU2F1, NDST3, STXBP1, ITGB2, VRK2, SRC, HJV, SERPINE1, SHROOM1, PIGP, GPD2
Column: CPT-118-1463-s002.xlsx-Table_S3-Unnamed_98

Genes (25): LMX1A, SIPA1L2, SMAD1, WEE1, RPL39, SPRN, HSD17B7, NSG1, PIGQ, LRMDA, VCAN, TUBA8, THBS3, XPR1, HHEX, UBE2N, PIK3R3, LGR6, PPARG, ITGB5, H3C7, METTL8, NPHS2, SYT5, HADHA
Column: CPT-118-1463-s002.xlsx-Table_S3-Unnamed_99

Genes (23): MAP3K4, HSF1, ALPG, LHB, SMAD6, HIF1A, MMP9, PRDX6, HGSNAT, PKM, VNN1, TCAP, UBTF, RPS23, PLA2G2F, NTSR2, TIMP1, PCGF2, SLC44A4, WASF2, H3C10, ITGB7, TECTA
Column: CPT-118-1463-s002.xlsx-Table_S3-Unnamed_100

Genes (20): TOMM40L, PNRC2, ZWINT, PTGS2, H2AC6, MEAF6, PFKP, S100A8, SPI1, H3C11, ICAM1, LRP5, MPL, ULBP2, JUN, SRC, OR4D10, PNP, HIBCH, TLN1
Column: CPT-118-1463-s002.xlsx-Table_S3-Unnamed_101

Genes (19): MPZL1, H2BC26, RAP1A, PGAP1, CRIPTO, IGF1, SYT11, H3C12, LAMA5, POU2F1, SAP18, MPO, OSBPL5, PYGB, LRP6, TPM1, TRIM8, VKORC1, EEF1AKMT2
Column: CPT-118-1463-s002.xlsx-Table_S3-Unnamed_102

Genes (20): RBM8A, POLR2E, NCDN, NFE2L2, TBC1D32, TSACC, H4C1, HMGCLL1, RRM2, SDHB, H3C7, PSPN, VKORC1L1, TGFB2, PIK3R2, KMT5B, LAMC2, TPM2, IGF1R, MYL9
Column: CPT-118-1463-s002.xlsx-Table_S3-Unnamed_103

Genes (19): H4C2, H4C1, HOGA1, TGFBR3, TXNIP, TPM3, POLR2H, RUNX2, MYO18A, PTGS2, NUCLEOLIN, LEF1, SERPINE1, IL10, SERPINH1, VNN2, PDGFA, PIK3R3, TNNT2
Column: CPT-118-1463-s002.xlsx-Table_S3-Unnamed_104

Genes (18): POU2F1, PTK2, NCOA1, LIMS1, HSD17B7, UMODL1, SHISA4, TRAP1, PIP5K1A, H4C3, TRIP10, NCSTN, TPM4, H4C12, PDGFB, IL1B, SCAMP3, SLC35D2
Column: CPT-118-1463-s002.xlsx-Table_S3-Unnamed_105

Genes (18): WNT4, NECAP2, PXN, WNT10B, LMOD1, ST6GALNAC1, POU2F1, RBMS3, HLA-A, SIN3B, ZBTB41, H4C4, TRPM6, HYAL3, NDST2, ILK, SCUBE3, PGD
Column: CPT-118-1463-s002.xlsx-Table_S3-Unnamed_106

Genes (17): HLA-B, PON2, NECTIN1, INS, SMAD1, INHBA, SERINC2, TRPV4, H4C5, WNT11, PYGO2, ZBTB37, NFATC2, PTH1R, LRP4, UGCG, RERE
Column: CPT-118-1463-s002.xlsx-Table_S3-Unnamed_107

Genes (17): NMNAT2, PRDX6, H4C6, TTN, HLA-C, NGF, RASAL2, IRS1, RHD, ZNF2, IVD, UGT2A1, NCAM1, ZNRF3, SMAD2, PTHLH, SHC1
Column: CPT-118-1463-s002.xlsx-Table_S3-Unnamed_108

Genes (15): H4C8, OSBPL2, VCL, ITGA2B, NRG1, HLA-DPB1, UGT2B15, SMAD4, STK40, JUN, PTK2, NTN4, SFR1, RAP1A, RET
Column: CPT-118-1463-s002.xlsx-Table_S3-Unnamed_109

Genes (14): TARS2, PTK2, RGL1, HLA-DQA1, SMG5, L2HGDH, H4C9, ITGB5, SIN3B, RUNX2, PHC2, RABL3, OTUD7B, UGT8
Column: CPT-118-1463-s002.xlsx-Table_S3-Unnamed_110

Genes (13): S1PR1, H4C11, SMAD1, JUN, SHANK3, HLA-DQA2, PABPC3, RASGRP2, TGFB2, LCLAT1, PIP5K1A, PXN, SNURF
Column: CPT-118-1463-s002.xlsx-Table_S3-Unnamed_111

Genes (13): POU2F1, H4C12, SDC1, PER2, HLA-DQB1, LEF1, SNURF, SGIP1, SHC1, STK40, THBS3, KLF5, SELL
Column: CPT-118-1463-s002.xlsx-Table_S3-Unnamed_112

Genes (13): HLA-DQB2, SERPINE1, RBPJ, SDC2, SYT11, H4C13, LAT, SPC25, SHC1, SLC9A1, TNFRSF8, LMNA, PIP5K1A
Column: CPT-118-1463-s002.xlsx-Table_S3-Unnamed_113

Genes (13): TRIM45, PLEKHA5, TCF7, SDC3, SUMO1, HLA-DRA, LEF1, H2AC18, LPCAT1, STAT5A, RBPJL, SOX2, SNCA
Column: CPT-118-1463-s002.xlsx-Table_S3-Unnamed_114

Genes (13): H2AC19, SRC, SDC4, TCF7L1, HLA-DRB1, SUPT4H1, SOD2, TBC1D14, LPCAT3, POU2F1, ROR2, LHB, TRIM8
Column: CPT-118-1463-s002.xlsx-Table_S3-Unnamed_115

Genes (13): VEGFA, SULT2B1, SPRYD7, RORC, LPCAT4, SERPINH1, TGFB2, LMNA, PPP2R2B, TFDP1, H2AC20, TGIF1, HLA-DRB5
Column: CPT-118-1463-s002.xlsx-Table_S3-Unnamed_116

Genes (12): VPS13B, HLA-E, THBS3, PRDX6, H2BC21, LRRC10, LPIN1, THBD, RSPO3, SHC1, UBAP2L, TUBA4A
Column: CPT-118-1463-s002.xlsx-Table_S3-Unnamed_117

Genes (12): SHC1, HLA-F, MAF, SLC9A1, ZFPM1, PRKCZ, H2BC18, THBS3, ZBTB20, VAMP4, LRAT, UFC1
Column: CPT-118-1463-s002.xlsx-Table_S3-Unnamed_118

Genes (12): H3C15, HOXB9, PRMT1, MARK3, TMEM14B, SIN3B, MCCC1, SRC, ZWINT, VAV3, ZBTB37, VDR
Column: CPT-118-1463-s002.xlsx-Table_S3-Unnamed_119

Genes (10): XPR1, MCCC2, THBS3, SMAD3, NCOR2, H3C14, WNT1, PTCH1, UBE2J2, HRAS
Column: CPT-118-1463-s002.xlsx-Table_S3-Unnamed_120

Genes (10): NAT2, NODAL, SPI1, UBE2Q1, WNT3A, LRMDA, HSF1, PYGO2, TNXB, H3C13
Column: CPT-118-1463-s002.xlsx-Table_S3-Unnamed_121

Genes (9): ACSM6, NQO1, IFNG, H4C14, RASAL2, NME7, VEGFA, TRIO, SYT11
Column: CPT-118-1463-s002.xlsx-Table_S3-Unnamed_122

Genes (9): ZBTB37, NUP133, RD3, MESD, NRTN, WNT3A, TFF1, H4C15, ILK
Column: CPT-118-1463-s002.xlsx-Table_S3-Unnamed_123

Genes (8): TNFRSF18, WNT4, INPP5D, H4C16, ZC3H11A, RGL1, OGDH, PDGFA
Column: CPT-118-1463-s002.xlsx-Table_S3-Unnamed_124

Genes (7): HLTF, SGIP1, IRF1, PAFAH2, WNT9A, PDGFB, UBB
Column: CPT-118-1463-s002.xlsx-Table_S3-Unnamed_125

Genes (7): IRS1, PDHA1, P3H1, SLC19A2, HMG20B, PGRMC2, UBC
Column: CPT-118-1463-s002.xlsx-Table_S3-Unnamed_126

Genes (7): HMGN1, POGK, ITGAM, SLC2A4, P3H2, VAMP4, PDHB
Column: CPT-118-1463-s002.xlsx-Table_S3-Unnamed_127

Genes (7): HOXA4, WNT1, ITGB4, P3H3, PLA2G2D, PSPN, SLIT3
Column: CPT-118-1463-s002.xlsx-Table_S3-Unnamed_128

Genes (6): PTK2, IMP4, WNT10A, SMOX, ITGB5, PLA2G2F
Column: CPT-118-1463-s002.xlsx-Table_S3-Unnamed_129

Genes (6): ITK, WNT10B, PRDX6, RASGRP2, SOX6, ITGA2B
Column: CPT-118-1463-s002.xlsx-Table_S3-Unnamed_130

Genes (6): WNT11, PYCR2, SWT1, JUN, JADE1, RET
Column: CPT-118-1463-s002.xlsx-Table_S3-Unnamed_131

Genes (6): RUNX2, SCP2, TGFB2, JUN, WNT2, KIF23
Column: CPT-118-1463-s002.xlsx-Table_S3-Unnamed_132

Genes (6): SDHB, THBS3, SERPINE1, KAT2B, WNT2B, KIFAP3
Column: CPT-118-1463-s002.xlsx-Table_S3-Unnamed_133

Genes (6): TNNT2, WNT3, SLC2A4, SLC27A3, KDM4B, KL
Column: CPT-118-1463-s002.xlsx-Table_S3-Unnamed_134

Genes (6): TP53, KLF5, SLC27A5, KLF4, WNT3A, SMAD1
Column: CPT-118-1463-s002.xlsx-Table_S3-Unnamed_135

Genes (6): KMT2B, WNT4, UGGT1, TUBA8, KLRG1, SMAD2
Column: CPT-118-1463-s002.xlsx-Table_S3-Unnamed_136

Genes (6): KMT2C, KRT19, WNT5A, ACSM6, ZSCAN2, SMS
Column: CPT-118-1463-s002.xlsx-Table_S3-Unnamed_137

Genes (6): WNT5B, GPAT4, KMT2D, GRK2, LAT, SRC
Column: CPT-118-1463-s002.xlsx-Table_S3-Unnamed_138

Genes (5): PYCR3, KMT2E, WNT6, LGALS9, STYX
Column: CPT-118-1463-s002.xlsx-Table_S3-Unnamed_139

Genes (5): LHB, WNT7A, LAS1L, TGFB1I1, TENT5C
Column: CPT-118-1463-s002.xlsx-Table_S3-Unnamed_140

Genes (22): ATF3, AAAS, ADCY2, ABCC3, AHR, ACTA1, ANKLE2, ARHGEF3, ABAT, A4GALT, ABCG2, ABCC2, ACSBG1, ADRA2A, ACTB, ADCY3, APP, ANK1, ABCC4, AKT1, AJUBA, ACOT7
Column: CPT-118-1463-s002.xlsx-Table_S4-Unnamed_1

Genes (28): ACSS2, AJUBA, ADAP1, ANKLE2, AMPD3, ABO, APP, ABCD1, ABCC4, ACTB, ALDH6A1, AR, ABCC3, AQP1, ABHD11, ANK3, CBFA2T2, ACP6, AHR, ABCG2, ABCC2, ADCY3, AKT1, ALDH2, ACTA1, ABCC1, AURKB, BCR
Column: CPT-118-1463-s002.xlsx-Table_S4-Unnamed_2

Paper: PMC12254003 (part 3 of 5)
